Paper: PMC6201300
Gene lists read by software from the paper's tables and supplementary files (Rummagene). Names were converted to human gene symbols, whatever the organism studied; row order is not kept.

Column: v1.xml-Table_1-Unnamed_0
Genes (7): NLRX1 TRIM25 IFIT1 MX1 IFIH1 DHX58 RIGI

Column: v1.xml-Table_2-Unnamed_0
Genes (11): DHX58 IFITM3 IRF7 IFIH1 RIGI IFNA4 IFNA1 ISG15 MX1 IRF1 IFIT1
